Paper: PMC11010974
Source: Rummagene, which extracts columns of genes from supplementary tables. Genes are given as human symbols even where the study used another organism, and not in the table's order.

Column: cancers-16-01320.nxml-Table_2-Specificity
Genes (5): CD274 CD34 CD38 IL3RA PTPRC
